Paper: PMC11707901
Source: Rummagene, which extracts columns of genes from supplementary tables. Genes are given as human symbols even where the study used another organism, and not in the table's order.

Column: 12885_2024_13308_MOESM3_ESM.docx-0-SYMBOL
Genes (103): PRC1 CCDC34 KIF20B TOP2A NEK2 POC1A AURKA H2AZ2 SMC4 SKA2 UBE2T TACC3 HJURP ATAD2 NUDT1 CDKN3 NUSAP1 HMGN2 ARHGAP11A SNRPF LSM2 CKAP2 MKI67 CLSPN CCNA2 H2AZ1 PRR11 HMGB2 CENPH TUBB NCAPH ANLN TYMS CDC20 MAD2L1 LMNB1 KIFC1 TMPO RANBP1 ITGB3BP SPC24 PCLAF CDCA8 NCAPD2 ECT2 RACGAP1 CENPF NUF2 BUB3 MCM10 VRK1 TRIP13 MND1 DTYMK CEP55 ZWILCH IQGAP3 TPX2 KPNA2 FEN1 GTSE1 BIRC5 CKS1B MYBL2 PHF19 PLK1 CENPW CKAP2L TROAP SGO2 BUB1 STMN1 ORC6 ZWINT PTTG1 DEPDC1 CENPU CDCA3 PRTFDC1 SNRPD1 TK1 GMNN CCNB2 CDC45 HMMR SPAG5 DHFR NUCKS1 ASF1B AURKB MASTL KIF2C MIS18A CDCA5 CCNB1 RAD51AP1 RRM2 CDK1 UBE2C ASPM PBK NDC80 CENPA
